Paper: PMC11050150
Gene lists read by software from the paper's tables and supplementary files (Rummagene). Names were converted to human gene symbols, whatever the organism studied; row order is not kept.

Column: ijms-25-04290.nxml-Table_1-Protein
Genes (17): LCN8, OBP2B, ORM1, LCN9, LCN10, LCN6, LCN2, OBP2A, PTGDS, ORM2, LCN12, AMBP, RBP4, C8G, LCN15, PAEP, LCN1

Column: ijms-25-04290.nxml-Table_2-Lipocalin
Genes (8): OBP2A, PAEP, LCN2, LCN1, AMBP, C8G, RBP4, PTGDS
